Paper: PMC10700574
Source: Rummagene, which extracts columns of genes from supplementary tables. Genes are given as human symbols even where the study used another organism, and not in the table's order.

Column: 41598_2023_Article_48735.nxml--Unnamed_0
Caption: relative relevance for constructing a pair-wise comparison matrix is depicted in Table 2. Table **3**  The AHP pair-wise comparison matrix for design of (a) the articulating surface and (b) the endplate(a)C1C2C3C4C5C6C7C8C9C10(b)
Genes (8): C7, C3, C9, C6, C2, C4A, C12orf57, C5
